Paper: PMC7150434
Gene lists read by software from the paper's tables and supplementary files (Rummagene). Names were converted to human gene symbols, whatever the organism studied; row order is not kept.

Column: main.nxml--Gene
Caption: significant correlation with LNC-HC in all samples containing tumor, adjacent tissues, and normal tissues (**Table 2**)  Correlation between LNC-HC and Target Genes in Hepatic Tumors from Patients with HCCTumorr ValueAKAP12DYRK2FOXN3FOXO1LATS2
Genes (5): AKAP12 DYRK2 FOXN3 FOXO1 LATS2
